Source: Rummagene, which extracts columns of genes from supplementary tables. Genes are given as human symbols even where the study used another organism, and not in the table's order.

Genes (6): GATA6, GATA1, GATA2, GATA3, GATA4, GATA5
Column: 41467_2022_29896_MOESM8_ESM.xlsx-6f-Gene

Paper: PMC9039069
